Paper: PMC4309973
Gene lists read by software from the paper's tables and supplementary files (Rummagene). Names were converted to human gene symbols, whatever the organism studied; row order is not kept.

Column: srep08098-s1.pdf-0-TNF-α
Caption: Supplementary InformationSupplementary Information
Genes (6): ATF4 ATF6 DDIT3 HSPA5 IL6 XBP1
